Gene lists read by software from the paper's tables and supplementary files (Rummagene). Names were converted to human gene symbols, whatever the organism studied; row order is not kept.

Genes (2065): AAAS, AAK1, AAR2, AARS1, AATF, ABCB6, ABCB7, ABCD1, ABCD3, ABCF1, ABCF2, ABCG2, ABI1, ABLIM1, ACADM, ACADVL, ACIN1, ACLY, ACOT9, ACSL3, ACSL4, ACTB, ACTBL2, ACTG1, ACTL6A, ACTL8, ACTN1, ACTN4, ACTR1A, ACTR2, ACTR3, ADAR, ADGRG2, ADNP, AFAP1, AFF4, AFG2A, AFG2B, AFG3L2, AFTPH, AGO2, AGPS, AHCTF1, AHDC1, AHNAK, AHSA1, AIFM1, AIMP1, AIMP2, AKAP1, AKAP13, AKAP17A, AKAP8, AKAP8L, AKAP9, ALB, ALDH18A1, ALDH3A2, ALDOA, ALG1, ALPG, ALPP, ALYREF, AMMECR1, AMMECR1L, AMOTL1, AMOTL2, ANAPC1, ANAPC7, ANKIB1, ANKRD17, ANKZF1, ANLN, ANTXR1, ANXA1, ANXA5, AP1B1, AP2A1, AP2A2, AP2B1, AP2M1, AP3B1, AP3D1, AP3M1, APC, APOBEC3B, APOBEC3C, AQR, ARCN1, ARF4, ARGLU1, ARHGAP11A, ARHGAP21, ARHGAP39, ARHGDIA, ARHGEF1, ARHGEF11, ARHGEF17, ARHGEF2, ARHGEF39, ARID5B, ARL13B, ARMC1, ARPC1B, ARPC2, ARPC3, ASCC1, ASCC2, ASCC3, ASPH, ASPM, ASS1, ATAD1, ATAD3A, ATAD3B, ATAD5, ATF6, ATL3, ATM, ATP13A1, ATP1A1, ATP1B3, ATP2A2, ATP5F1A, ATP5F1B, ATP5F1C, ATP5PB, ATP5PD, ATP5PO, ATP6AP2, ATP6V0A1, ATP6V0D1, ATP6V0D2, ATP6V1A, ATXN10, ATXN2L, AUP1, AURKA, AURKB, AXIN1, BABAM2, BAG2, BAG3, BAIAP2L1, BANF1, BARD1, BASP1, BAZ1A, BAZ1B, BBX, BCL2L13, BCLAF1, BCOR, BEGAIN, BLM, BLMH, BMP2K, BMS1, BOP1, BRCA1, BRCC3, BRIX1, BSG, BST2, BTF3, BUB1B, BUB3, BYSL, BZW2, C11orf98, C1QBP, C1orf226, C1orf35, C2CD2, C4BPA, C4BPB, CAAP1, CACTIN, CAD, CALR, CALU, CAMK2G, CAMSAP2, CAND1, CANX, CAPRIN1, CAPZA1, CAPZA2, CAPZB, CARD10, CARD19, CASK, CAV1, CAVIN1, CAVIN3, CBS, CBX3, CBX8, CCAR1, CCAR2, CCDC127, CCDC34, CCDC47, CCDC51, CCDC59, CCDC77, CCDC86, CCN1, CCNB1, CCNT1, CCNY, CCNYL1, CCPG1, CCT2, CCT3, CCT4, CCT5, CCT6A, CCT7, CCT8, CD109, CD2BP2, CD44, CD55, CD58, CD59, CDC20, CDC37, CDC42, CDC42BPA, CDC42BPB, CDC5L, CDC6, CDC7, CDC73, CDCA2, CDCA3, CDH10, CDK18, CDK2, CDK5RAP1, CDK5RAP2, CDKAL1, CDKN2A, CEBPZ, CENPB, CENPE, CENPF, CENPV, CEP128, CEP131, CEP170, CEP192, CEP55, CEP72, CEP89, CEP97, CFL1, CFL2, CGN, CHAMP1, CHCHD3, CHCHD6, CHD3, CHD4, CHD5, CHERP, CIT, CKAP2, CKAP4, CKAP5, CLASP1, CLASP2, CLDND1, CLINT1, CLK3, CLK4, CLPTM1L, CLPX, CLTA, CLTB, CLTC, CLU, CNBP, CNOT1, CNOT10, CNOT12, CNOT9, CNP, CNTNAP5, COBL, COBLL1, COIL, COLGALT1, COPA, COPB1, COPB2, COPE, COPG1, COPS2, COPS3, COPS4, COPZ1, CORO1B, CORO1C, CORO2A, COX4I1, COX5B, COXFA4, CPM, CPS1, CPSF1, CPSF2, CPSF3, CPSF6, CPSF7, CPT1A, CRIP2, CRNKL1, CRTAP, CS, CSDE1, CSE1L, CSNK1A1, CSNK1D, CSNK1E, CSNK1G2, CSNK1G3, CSPG4, CSPP1, CSRP1, CSTF1, CSTF3, CTCF, CTDSP1, CTDSPL, CTNNA1, CTNNA2, CTNNB1, CTNND1, CTPS1, CTR9, CTSA, CTTN, CUL4A, CUL5, CWF19L2, CXXC1, CYB5R3, CYBRD1, CYC1, CYFIP1, CYFIP2, CYRIB, CYSRT1, DAAM1, DAB2, DAP3, DAPK3, DARS1, DBN1, DBT, DCAF13, DCAF7, DCLRE1A, DCTN2, DCUN1D3, DDB1, DDOST, DDX1, DDX10, DDX17, DDX18, DDX20, DDX21, DDX23, DDX24, DDX27, DDX28, DDX31, DDX39B, DDX41, DDX46, DDX47, DDX5, DDX50, DDX51, DDX52, DDX54, DDX56, DDX6, DDX60L, DECR1, DEK, DENND2B, DEPDC1, DEPDC1B, DGCR8, DHCR7, DHX15, DHX16, DHX30, DHX33, DHX36, DHX37, DHX57, DHX8, DHX9, DIAPH1, DIAPH3, DICER1, DIDO1, DKC1, DLAT, DLD, DLG1, DLG3, DLG5, DLST, DMAP1, DMD, DNAJA1, DNAJA2, DNAJA3, DNAJB1, DNAJB11, DNAJB12, DNAJB4, DNAJB6, DNAJC10, DNAJC11, DNAJC13, DNAJC16, DNAJC21, DNASE1L1, DNM1L, DNM2, DNMBP, DNTTIP2, DOCK7, DPM1, DRG1, DROSHA, DSC2, DSG1, DSG2, DSP, DST, DSTN, DTX2, DTX3L, DYNC1H1, DYNC1LI1, DYNLL1, EARS2, EBNA1BP2, EBP, ECD, ECEL1, ECHS1, ECT2, EDC3, EDIL3, EEF1D, EEF1G, EEF2, EFEMP1, EFHD2, EFR3A, EFR3B, EFTUD2, EGFR, EHD2, EHMT1, EHMT2, EIF2A, EIF2AK2, EIF2B5, EIF2S1, EIF2S2, EIF3A, EIF3B, EIF3D, EIF3E, EIF3F, EIF3G, EIF3H, EIF3I, EIF3K, EIF3L, EIF3M, EIF4A1, EIF4A3, EIF4B, EIF4E2, EIF4G1, EIF4G2, EIF5, EIF5B, EIF6, ELAVL1, ELL, ELOA, ELP1, EMC2, EMD, EMG1, ENDOD1, ENO1, ENPEP, ENTR1, EPB41L1, EPB41L2, EPB41L4A, EPB41L5, EPHA2, EPHA5, EPPK1, EPRS1, EPS15, ERAL1, ERBIN, ERC1, ERCC3, ERCC4, ERCC6, ERGIC1, ERH, ERLIN1, ERLIN2, ESCO2, ESF1, ESYT1, ESYT2, EWSR1, EXOSC10, EXOSC2, EXOSC3, EXOSC4, EXOSC5, EXOSC7, EXOSC9, EZR, FAF2, FAM120A, FAM53C, FAM91A1, FANCD2, FANCI, FARP1, FARP2, FARS2, FARSA, FASN, FASTKD4, FASTKD5, FAU, FBL, FBLL1, FBXO11, FBXO46, FHL2, FIP1L1, FKBP4, FKBP8, FLG2, FLII, FLNA, FLNB, FLOT1, FLOT2, FMNL1, FMNL2, FMR1, FNBP4, FNDC3B, FOLR1, FOXM1, FRG1, FRMD6, FRS2, FSCN1, FTH1, FTSJ1, FTSJ3, FUBP1, FUBP3, FUS, FXR1, FXR2, FYN, G3BP1, G3BP2, G6PD, GALNT2, GANAB, GAPDH, GAR1, GART, GAS1, GAS2L3, GATAD2A, GATAD2B, GBF1, GCDH, GCN1, GDI2, GEMIN4, GEMIN5, GFAP, GFPT1, GGNBP2, GIGYF2, GIPC1, GLB1, GLG1, GLYR1, GMCL1, GNA11, GNA13, GNAI1, GNAI2, GNAI3, GNAO1, GNAQ, GNAS, GNB1, GNB2, GNB4, GNG12, GNL2, GNL3, GNL3L, GOLGA2, GOLGA4, GOLGA7, GOLGB1, GPATCH4, GPC1, GPI, GPRC5A, GPRC5C, GPRIN1, GPSM2, GRAMD2B, GRN, GRTP1, GRWD1, GSN, GSPT1, GTF2B, GTF2F1, GTF2H4, GTF2I, GTF3C1, GTF3C2, GTF3C3, GTF3C4, GTF3C5, GTPBP1, GTPBP2, GTPBP4, GTSE1, H1-10, H1-4, H1-5, H4C1, HACD3, HACL1, HACL2, HADHA, HADHB, HCFC1, HDAC1, HDAC2, HDGFL2, HDLBP, HEATR1, HEATR3, HEATR5B, HERC2, HERC5, HEXIM1, HIGD2A, HIP1, HIP1R, HJURP, HK2, HKDC1, HLA-C, HLTF, HMMR, HNRNPA0, HNRNPA2B1, HNRNPA3, HNRNPAB, HNRNPC, HNRNPD, HNRNPDL, HNRNPF, HNRNPH1, HNRNPH2, HNRNPH3, HNRNPK, HNRNPL, HNRNPLL, HNRNPM, HNRNPR, HNRNPU, HNRNPUL1, HP1BP3, HPD, HPS6, HRAS, HRNR, HS2ST1, HSD17B10, HSD17B11, HSD17B12, HSD17B4, HSDL2, HSP90AA1, HSP90AB1, HSP90B1, HSPA4, HSPA4L, HSPA5, HSPA6, HSPA8, HSPA9, HSPB1, HSPD1, HSPH1, HTATSF1, HTRA1, HTRA2, HUWE1, HYCC1, IARS1, IBTK, ICAM1, ICE1, ICE2, IFI16, IGF2BP1, IGF2BP3, IK, ILF2, ILF3, ILK, IMMT, IMP3, IMP4, IMPDH2, INCENP, INF2, INPP5A, INPP5K, INTS3, INTS6, IPO4, IPO5, IPO7, IPO8, IPO9, IQGAP1, IQGAP3, IRAK1, IRS2, ISG20L2, ITCH, ITGB1, ITPR1, ITPR3, ITPRIP, JAK1, JAM2, JUP, KANK1, KANK2, KARS1, KAT7, KCTD10, KCTD13, KDM1A, KDM2A, KGD4, KHDRBS1, KHSRP, KIAA1671, KIDINS220, KIF11, KIF14, KIF18A, KIF18B, KIF20A, KIF22, KIF23, KIF2A, KIF2C, KIF4A, KIF5B, KIFC1, KIFC3, KLC2, KLF4, KLHL7, KMT2A, KNL1, KNOP1, KNSTRN, KPNA1, KPNA2, KPNA3, KPNB1, KPRP, KRAS, KRI1, KRIT1, KRR1, KRT1, KRT10, KRT13, KRT14, KRT16, KRT17, KRT18, KRT19, KRT2, KRT5, KRT6A, KRT7, KRT72, KRT73, KRT77, KRT78, KRT8, KRT80, KRT9, KTN1, L1CAM, LACTB, LAMA1, LAMB3, LAMP1, LAMTOR1, LAMTOR3, LANCL1, LARP1, LARP4, LARP4B, LARS1, LAS1L, LASP1, LBR, LDHA, LDHB, LEMD2, LEO1, LETM1, LGALS1, LGALS3, LGALS3BP, LGALS8, LGR6, LIG3, LIMA1, LIMCH1, LMAN1, LMAN2, LMNA, LMNB1, LMNB2, LMO7, LMTK2, LONP1, LONP2, LOXL2, LPCAT1, LPGAT1, LPL, LRCH3, LRP4, LRPPRC, LRRC1, LRRC59, LRRFIP2, LSG1, LSM12, LSM14A, LTV1, LUC7L, LUC7L2, LUC7L3, LUZP1, LYAR, LYN, LYPD3, LZTS2, MACF1, MACROH2A1, MAGED2, MAGT1, MAK16, MAN1B1, MAP1S, MAP4, MAP7, MAP7D1, MAP7D3, MAPRE1, MARCKS, MARCKSL1, MARF1, MARK1, MAT2A, MATR3, MAU2, MBD3, MBOAT7, MCAM, MCM2, MCM3, MCM4, MCM5, MCM6, MCM7, MCM8, MCRS1, MCTP2, MCU, MDC1, MDH2, MEAF6, MEAK7, MED24, MED4, MELK, MELTF, MEPCE, MET, METTL13, MFAP1, MFGE8, MGST1, MGST3, MIB1, MICA, MICAL3, MICALL2, MICU1, MICU2, MID1, MISP, MKI67, MKRN2, MLLT1, MME, MMP15, MMS19, MOGS, MOV10, MPDZ, MPHOSPH10, MPHOSPH8, MPRIP, MRE11, MRPL11, MRPL15, MRPL19, MRPL28, MRPL34, MRPL38, MRPL39, MRPL44, MRPL47, MRPS11, MRPS12, MRPS22, MRPS23, MRPS27, MRPS30, MRPS31, MRPS34, MRPS35, MRPS5, MRPS7, MRPS9, MRTO4, MSH2, MSLN, MSN, MT-CO2, MTA2, MTA3, MTCH1, MTCH2, MTCL1, MTCL2, MTDH, MTHFD1, MTPAP, MTREX, MTUS1, MTUS2, MTX2, MTX3, MUC1, MUC13, MVP, MYADM, MYBBP1A, MYCBP2, MYH10, MYH14, MYH9, MYL6, MYL6B, MYO10, MYO18A, MYO19, MYO1B, MYO1C, MYO1E, MYO5A, MYO5B, MYO5C, MYO6, MYO9B, MYOF, MYPN, MYRFL, N4BP3, NAA15, NAA25, NACA, NAF1, NAP1L1, NAP1L4, NAT10, NAV1, NCAPD2, NCAPD3, NCAPG, NCBP1, NCKAP1, NCLN, NCOA5, NCSTN, NDC80, NDUFA13, NDUFA8, NDUFA9, NDUFB10, NDUFS1, NDUFS2, NDUFS3, NDUFV1, NEDD4, NEGR1, NELFB, NES, NEURL4, NEXN, NF2, NFIA, NFIB, NFIC, NFKB2, NFX1, NFXL1, NGDN, NHP2, NHS, NIBAN1, NIFK, NIP7, NIPBL, NKRF, NLE1, NOB1, NOC2L, NOC3L, NOC4L, NOL10, NOL11, NOL12, NOL6, NOL7, NOL8, NOL9, NOLC1, NOM1, NONO, NOP14, NOP16, NOP2, NOP53, NOP56, NOP58, NOP9, NOS1AP, NOTCH2, NPEPPS, NPLOC4, NPM1, NPM3, NSA2, NSD1, NSD2, NSUN2, NSUN5, NT5DC2, NT5E, NUCLEOLIN, NUDT16L1, NUDT21, NUFIP2, NUMA1, NUP107, NUP133, NUP153, NUP155, NUP160, NUP188, NUP205, NUP210, NUP214, NUP50, NUP85, NUP93, NUP98, NUSAP1, NVL, NXF1, OASL, OBI1, OBSL1, ODF2, OGDH, OGT, OOEP, OPA1, ORC3, OSBPL3, OSBPL8, OSBPL9, OSTC, OXA1L, OXCT1, P3H1, P4HA1, P4HA2, P4HB, PA2G4, PABPC1, PABPC4, PACSIN2, PACSIN3, PAF1, PAICS, PAK1IP1, PALM, PALM2AKAP2, PALS1, PANX1, PARD3, PARP1, PARP4, PARP9, PARS2, PATJ, PATZ1, PAXBP1, PBRM1, PBXIP1, PC, PCBP1, PCBP2, PCDH7, PCID2, PCM1, PCMT1, PCNT, PDCD11, PDCD6, PDCD6IP, PDE8A, PDIA3, PDIA6, PDLIM5, PDLIM7, PDS5A, PDS5B, PELO, PELP1, PERP, PES1, PEX5, PFKL, PFKP, PFN1, PGAM5, PGK1, PHB1, PHB2, PHC3, PHF3, PHF6, PHF8, PHGDH, PHLDB2, PI4KA, PICALM, PIGK, PIGS, PIK3C2A, PIK3R4, PIMREG, PIP5K1A, PKM, PKN2, PKN3, PKP2, PKP3, PKP4, PLAUR, PLCD3, PLD1, PLD2, PLEC, PLEKHA5, PLEKHA7, PLEKHG3, PLEKHN1, PLK1, PLOD1, PLOD2, PLOD3, PLRG1, PLS3, PLXNB2, PNN, PNO1, PNPLA6, POC1A, POGZ, POLA2, POLD1, POLDIP3, POLR1A, POLR1B, POLR1C, POLR1E, POLR1F, POLR2A, POLR2B, POLR2C, POLR3A, POLRMT, PON2, POP1, POR, POTEF, PPFIA1, PPHLN1, PPIA, PPIB, PPIG, PPIL3, PPIL4, PPP1CA, PPP1CB, PPP1CC, PPP1R10, PPP1R12A, PPP1R12B, PPP1R18, PPP1R9A, PPP1R9B, PPP2R1A, PPP2R2A, PPP6C, PPP6R1, PPP6R2, PPP6R3, PRC1, PRDX1, PRDX2, PRDX3, PRDX4, PRDX6, PRICKLE3, PRKAA1, PRKACA, PRKACB, PRKAR1A, PRKAR2A, PRKCI, PRKDC, PRKRA, PRMT1, PRMT5, PRNP, PROCR, PRORP, PRP4K, PRPF19, PRPF3, PRPF31, PRPF38A, PRPF38B, PRPF4, PRPF40A, PRPF6, PRPF8, PRRC2A, PRRC2B, PRRC2C, PRSS21, PRSS23, PRSS3, PRSS56, PSMA1, PSMA3, PSMA4, PSMA5, PSMB2, PSMB3, PSMC1, PSMC2, PSMC3, PSMC4, PSMC5, PSMC6, PSMD1, PSMD11, PSMD12, PSMD14, PSMD2, PSMD3, PSMD4, PSMD5, PSMD6, PSMD7, PSMD8, PSME2, PSME3, PTBP1, PTCD3, PTDSS1, PTPMT1, PTPN23, PTPRK, PTRH2, PUF60, PUM3, PURA, PWP1, PWP2, PYCR1, PYCR2, QPCTL, QSOX1, QSOX2, RAB10, RAB11FIP1, RAB11FIP2, RAB11FIP5, RAB1A, RAB21, RAB35, RAB5C, RAB7A, RAB8A, RAB9A, RACGAP1, RACK1, RAD21, RAD50, RAD54B, RAI14, RALA, RALB, RALY, RAN, RANBP2, RANGAP1, RAP1A, RAP1B, RAP2B, RARS1, RARS2, RASAL2, RAVER1, RBBP4, RBBP6, RBBP7, RBM10, RBM12B, RBM14, RBM15, RBM15B, RBM17, RBM19, RBM22, RBM25, RBM26, RBM27, RBM28, RBM34, RBM39, RBM4, RBM41, RBM5, RBM6, RBM8A, RBMX, RBMX2, RBMXL1, RC3H2, RCC2, RCL1, RCN1, RCN2, RCN3, RDX, RECK, RECQL, REPIN1, REPS1, RETSAT, REXO4, RFC1, RFC2, RFC3, RFC4, RFC5, RGL3, RGS19, RHOA, RHOB, RHOF, RHOG, RHOQ, RHOT1, RHOT2, RICTOR, RIF1, RING1, RIOK1, RIOK2, RIOX1, RMDN3, RMI1, RMP64, RNF149, RNF168, RNF169, RNF2, RNF213, RNF4, RNPC3, RNPS1, RO60, RP2, RPA1, RPA2, RPA3, RPAP3, RPF1, RPF2, RPGRIP1L, RPL10, RPL10A, RPL11, RPL12, RPL13, RPL14, RPL15, RPL18, RPL18A, RPL19, RPL21, RPL22, RPL22L1, RPL23, RPL23A, RPL24, RPL27, RPL27A, RPL28, RPL29, RPL3, RPL30, RPL31, RPL32, RPL34, RPL35, RPL35A, RPL36, RPL37A, RPL38, RPL4, RPL5, RPL6, RPL7, RPL7A, RPL7L1, RPL8, RPL9, RPLP1, RPLP2, RPN1, RPN2, RPP25L, RPP30, RPS10, RPS11, RPS12, RPS13, RPS14, RPS15, RPS15A, RPS16, RPS17, RPS18, RPS19, RPS19BP1, RPS2, RPS20, RPS23, RPS24, RPS25, RPS27, RPS27A, RPS27L, RPS29, RPS3, RPS3A, RPS4X, RPS5, RPS6, RPS7, RPS8, RPS9, RPSA, RRAS, RRAS2, RRBP1, RRM1, RRP1, RRP12, RRP15, RRP1B, RRP7A, RRP8, RRP9, RRS1, RSL1D1, RSL24D1, RSPRY1, RTCB, RTN4, RTN4R, RTN4RL2, RTRAF, RUVBL1, RUVBL2, S100A10, S100A8, SACK1B, SACK1D, SACK1H, SAFB, SAFB2, SAMM50, SAP30, SAP30BP, SART1, SART3, SBNO2, SCAF11, SCAMP3, SCD, SCO1, SCRIB, SDC1, SDC2, SDCBP, SDHA, SEC13, SEC16A, SEC22B, SEC23B, SEC23IP, SEC24C, SEC31A, SEC61A1, SEC63, SECISBP2L, SEMA3B, SENP1, SEPTIN6, SEPTIN7, SEPTIN9, SERBP1, SERPINB6, SERPINH1, SETX, SF1, SF3A1, SF3A2, SF3A3, SF3B1, SF3B2, SF3B3, SF3B4, SF3B6, SFPQ, SFSWAP, SFXN1, SGO2, SGPL1, SH3BP4, SH3GL1, SH3PXD2A, SHCBP1, SHMT2, SHROOM3, SIN3A, SIPA1, SIPA1L3, SKIC2, SKIC3, SKIC8, SLBP, SLC16A1, SLC16A3, SLC1A3, SLC1A5, SLC25A1, SLC25A10, SLC25A11, SLC25A12, SLC25A13, SLC25A22, SLC25A3, SLC25A5, SLC25A6, SLC27A2, SLC2A1, SLC35E1, SLC39A7, SLC3A2, SLC43A3, SLC4A1AP, SLC4A7, SLC7A5, SLFN5, SLTM, SLU7, SMARCA4, SMARCA5, SMARCAD1, SMARCC1, SMARCC2, SMC1A, SMC2, SMC3, SMC4, SMCHD1, SMOC1, SMPDL3B, SMTN, SMU1, SNAP23, SND1, SNIP1, SNRNP200, SNRNP40, SNRNP70, SNRPA, SNRPA1, SNRPD1, SNRPD2, SNRPD3, SNRPE, SNTB2, SNU13, SNW1, SNX33, SNX9, SOAT1, SON, SORBS2, SOX13, SP1, SPAG5, SPATS2L, SPECC1, SPEN, SPOP, SPOPL, SPOUT1, SPTA1, SPTAN1, SPTBN1, SPTBN2, SPTLC1, SPTY2D1, SQOR, SQSTM1, SRCAP, SREK1, SRGAP1, SRP14, SRP68, SRP72, SRPK1, SRPK2, SRPRA, SRPRB, SRRM1, SRRM2, SRRT, SRSF1, SRSF10, SRSF11, SRSF2, SRSF3, SRSF4, SRSF5, SRSF7, SRSF9, SSB, SSBP1, SSH1, SSH2, SSR1, SSR3, SSR4, SSRP1, SSX2IP, STAG2, STARD9, STAT3, STAU2, STEAP4, STK3, STOM, STOML2, STON2, STRAP, STT3A, STUB1, STX11, STX3, STXBP1, STXBP2, STXBP3, SUB1, SUGP2, SUMO1, SUN1, SUN2, SUPT16H, SURF4, SURF6, SUSD2, SUZ12, SVIL, SYAP1, SYDE1, SYMPK, SYNCRIP, SYNE1, SYNE3, SYNM, SYNPO, SYNRG, SYT7, TAF15, TAGLN2, TANC2, TAOK1, TAP2, TARS1, TARS2, TASOR, TBC1D10B, TBC1D15, TBL2, TBL3, TCERG1, TCF25, TCOF1, TCP1, TDRD3, TECR, TENT4B, TES, TEX10, TFB2M, TFCP2, TFIP11, TFPI, TFRC, THBS1, THOC1, THOC2, THOC3, THOC5, THOC6, THRAP3, TICRR, TIMM50, TJP1, TJP2, TJP3, TK1, TKT, TLN1, TM9SF2, TM9SF3, TMED10, TMEM131, TMEM201, TMEM33, TMEM41B, TMEM43, TMOD1, TMOD3, TMPO, TNFAIP1, TNFAIP2, TNPO1, TNS2, TNS4, TOE1, TOMM20, TOMM22, TOMM40, TOMM7, TOMM70, TOP1, TOP2B, TOP3A, TOP3B, TOPBP1, TOR1AIP1, TOX4, TPI1, TPM1, TPM3, TPM4, TPP2, TPR, TPX2, TRA2A, TRA2B, TRABD2A, TRAF2, TRAF4, TRAF7, TRAFD1, TRAM1, TRAP1, TRIM14, TRIM21, TRIM25, TRIM26, TRIM27, TRIM28, TRIM29, TRIM3, TRIM33, TRIM41, TRIM47, TRIM56, TRIO, TRIOBP, TRIP12, TRIP13, TRIP4, TRIP6, TRMT10C, TRMT1L, TROAP, TRRAP, TSLIG3A, TSPO, TSR1, TSR3, TTC13, TTC14, TTC17, TTC7A, TTF1, TTF2, TTK, TTN, TUBA1B, TUBA4A, TUBB, TUBB3, TUBB4A, TUBB4B, TUBB6, TUBB8, TUBGCP2, TUBGCP3, TUFM, TULP3, TUT7, TWF1, TWF2, TWNK, TXNDC5, TXNRD1, TYK2, TYW3, U2AF1, U2AF2, U2SURP, UACA, UBA1, UBAP2L, UBR4, UBR5, UBTD1, UBTD2, UBTF, UGGT1, UGP2, UHRF1, UIMC1, ULBP3, UNC45A, UPF1, UPF2, UQCRC1, UQCRC2, URB1, URB2, USP10, USP31, USP36, USP39, USP5, USP6NL, USP7, UTP11, UTP14A, UTP15, UTP18, UTP20, UTP3, UTP4, UTP6, UTRN, VANGL1, VAPA, VAPB, VARS1, VASP, VCL, VCP, VDAC1, VDAC2, VDAC3, VIM, VIRMA, VPS18, VPS26A, VPS35, VPS39, VPS72, VRK2, VTN, VWA8, WARS1, WBP11, WDR1, WDR11, WDR12, WDR18, WDR26, WDR3, WDR33, WDR36, WDR43, WDR46, WDR48, WDR5, WDR6, WDR62, WDR74, WDR75, WDR77, WDR90, WIZ, WRAP73, WRN, WRNIP1, WTAP, WWP2, XAB2, XPNPEP3, XPO1, XPO5, XPOT, XPR1, XRCC1, XRCC5, XRCC6, XRN2, YARS2, YBX1, YBX3, YES1, YLPM1, YME1L1, YTHDC1, YTHDC2, YTHDF2, YWHAB, YWHAE, YWHAQ, YWHAZ, YY1, ZBED1, ZBTB7A, ZC3H11A, ZC3H14, ZC3H18, ZC3H4, ZC3H7A, ZC3H7B, ZC3HAV1, ZCCHC2, ZDHHC5, ZFC3H1, ZFHX3, ZKSCAN8, ZMYM1, ZMYM3, ZNF106, ZNF148, ZNF207, ZNF24, ZNF281, ZNF318, ZNF326, ZNF384, ZNF451, ZNF512, ZNF598, ZNF622, ZNF629, ZNF638, ZNF644, ZNF687, ZNF800, ZSWIM8
Column: 41467_2025_57671_MOESM5_ESM.xlsx-Analyzed_data-Unnamed_19

Genes (1456): AAR2, AATF, ABCB6, ABCD1, ABCD3, ABCF1, ABCF2, ABI1, ACADM, ACADVL, ACIN1, ACOT9, ACTL6A, ACTL8, ACTR1A, ADAR, ADGRG2, ADNP, AFF4, AFG2A, AFG2B, AFG3L2, AFTPH, AGO2, AGPS, AHCTF1, AHDC1, AHSA1, AIFM1, AKAP1, AKAP13, AKAP17A, AKAP8, AKAP8L, AKAP9, ALDH18A1, ALDH3A2, ALPG, ALYREF, AMMECR1, AMMECR1L, ANAPC7, ANKRD17, ANKZF1, ANLN, ANTXR1, ANXA1, ANXA5, AP1B1, AP2A2, AP2B1, AP3B1, AP3D1, AP3M1, APC, APOBEC3B, APOBEC3C, AQR, ARF4, ARGLU1, ARHGAP11A, ARHGAP21, ARHGAP39, ARHGEF1, ARHGEF17, ARHGEF2, ARHGEF39, ARID5B, ARMC1, ARPC3, ASCC2, ASCC3, ASPH, ASPM, ASS1, ATAD1, ATAD3A, ATAD3B, ATF6, ATL3, ATP13A1, ATP1A1, ATP1B3, ATP2A2, ATP5F1C, ATP5PB, ATP5PD, ATP5PO, ATP6AP2, ATP6V0A1, ATP6V0D1, ATP6V0D2, ATXN10, ATXN2L, AUP1, AURKA, AURKB, AXIN1, BABAM2, BAG2, BAG3, BANF1, BARD1, BASP1, BAZ1B, BCLAF1, BCOR, BEGAIN, BLM, BMS1, BOP1, BRCA1, BRCC3, BRIX1, BUB1B, BUB3, BYSL, BZW2, C11orf98, C1QBP, C1orf226, C1orf35, CAAP1, CACTIN, CALR, CALU, CAMSAP2, CANX, CAPRIN1, CARD10, CAV1, CAVIN3, CBX3, CBX8, CCAR1, CCDC34, CCDC47, CCDC59, CCDC77, CCDC86, CCN1, CCNB1, CCNT1, CCNYL1, CCPG1, CCT2, CCT6A, CCT7, CD2BP2, CD44, CDC20, CDC37, CDC5L, CDC6, CDC7, CDC73, CDCA2, CDCA3, CDH10, CDKAL1, CDKN2A, CEBPZ, CENPB, CENPE, CENPF, CENPV, CEP131, CEP170, CEP192, CEP55, CEP72, CEP89, CEP97, CHAMP1, CHD3, CHD4, CHERP, CIT, CKAP2, CKAP4, CKAP5, CLASP1, CLASP2, CLK3, CLK4, CLPX, CNBP, CNOT1, CNOT10, CNOT12, CNOT9, CNP, COBLL1, COIL, COPA, COPB2, COPE, COPG1, COPS3, COPS4, COPZ1, COX4I1, COXFA4, CPSF1, CPSF2, CPSF3, CPSF6, CPSF7, CRIP2, CRTAP, CSDE1, CSE1L, CSPG4, CSPP1, CSTF1, CSTF3, CTCF, CTDSPL, CTNNA1, CTNNA2, CTNNB1, CTNND1, CTPS1, CTR9, CTSA, CTTN, CUL4A, CUL5, CWF19L2, CXXC1, CYRIB, DAB2, DAP3, DAPK3, DBN1, DCAF13, DCAF7, DCLRE1A, DDB1, DDX1, DDX10, DDX17, DDX18, DDX20, DDX21, DDX23, DDX24, DDX27, DDX28, DDX31, DDX39B, DDX41, DDX46, DDX47, DDX5, DDX50, DDX51, DDX52, DDX54, DDX56, DDX6, DEK, DENND2B, DEPDC1, DGCR8, DHCR7, DHX15, DHX16, DHX30, DHX33, DHX36, DHX37, DHX57, DHX8, DIAPH1, DIAPH3, DKC1, DLG3, DLG5, DMAP1, DMD, DNAJA1, DNAJA3, DNAJB1, DNAJB11, DNAJB12, DNAJB4, DNAJB6, DNAJC10, DNAJC11, DNAJC13, DNAJC16, DNAJC21, DNM2, DNTTIP2, DPM1, DRG1, DROSHA, DSP, DTX2, DTX3L, EBNA1BP2, ECT2, EDC3, EEF1D, EEF1G, EEF2, EFEMP1, EFTUD2, EGFR, EHD2, EHMT1, EHMT2, EIF2A, EIF2AK2, EIF2B5, EIF2S1, EIF2S2, EIF3A, EIF3B, EIF3D, EIF3G, EIF3H, EIF3I, EIF3M, EIF4A1, EIF4A3, EIF4B, EIF4E2, EIF5B, EIF6, ELAVL1, ELL, ELOA, ELP1, EMC2, EMD, EMG1, ENDOD1, ENO1, ENTR1, EPB41L1, EPB41L4A, EPB41L5, EPHA2, EPHA5, EPRS1, EPS15, ERAL1, ERBIN, ERCC4, ERCC6, ERLIN1, ERLIN2, ESCO2, ESF1, ESYT2, EWSR1, EXOSC10, EXOSC2, EXOSC3, EXOSC4, EXOSC5, EXOSC7, EXOSC9, EZR, FAF2, FAM120A, FAM53C, FAM91A1, FANCD2, FANCI, FARP2, FARS2, FARSA, FASTKD4, FBL, FBLL1, FHL2, FIP1L1, FKBP8, FLNB, FMNL1, FMR1, FNDC3B, FOXM1, FRG1, FSCN1, FTSJ1, FTSJ3, FUBP1, FUBP3, FUS, FXR1, FXR2, G3BP1, G3BP2, GALNT2, GANAB, GAR1, GART, GATAD2A, GATAD2B, GCDH, GCN1, GDI2, GEMIN4, GEMIN5, GGNBP2, GIGYF2, GLB1, GLYR1, GMCL1, GNL2, GNL3, GNL3L, GOLGA2, GOLGB1, GPATCH4, GPI, GRAMD2B, GRWD1, GSPT1, GTF2F1, GTF2H4, GTF2I, GTF3C1, GTF3C2, GTF3C3, GTF3C4, GTF3C5, GTPBP1, GTPBP2, GTPBP4, GTSE1, H1-10, H1-4, H1-5, H4C1, HACD3, HACL1, HACL2, HADHB, HCFC1, HDAC1, HDAC2, HDGFL2, HEATR1, HEATR3, HEATR5B, HERC5, HEXIM1, HIGD2A, HIP1, HJURP, HK2, HKDC1, HLA-C, HLTF, HMMR, HNRNPA0, HNRNPA2B1, HNRNPA3, HNRNPAB, HNRNPC, HNRNPD, HNRNPDL, HNRNPF, HNRNPH1, HNRNPH2, HNRNPK, HNRNPL, HNRNPLL, HNRNPM, HNRNPR, HNRNPU, HNRNPUL1, HP1BP3, HPD, HPS6, HS2ST1, HSD17B11, HSD17B12, HSP90AA1, HSP90B1, HSPA6, HSPA8, HSPA9, HSPB1, HSPD1, HSPH1, HTRA1, HTRA2, HUWE1, IBTK, ICAM1, ICE1, ICE2, IFI16, IGF2BP1, IGF2BP3, IK, ILF2, ILF3, IMP3, IMP4, INCENP, INF2, INPP5K, INTS3, INTS6, IPO4, IPO5, IPO9, IQGAP1, IQGAP3, IRS2, ISG20L2, ITCH, ITPR1, JAK1, KANK2, KAT7, KCTD10, KDM1A, KDM2A, KHDRBS1, KIF11, KIF14, KIF18A, KIF18B, KIF20A, KIF22, KIF23, KIF2A, KIF2C, KIF4A, KIFC1, KIFC3, KLF4, KNL1, KNOP1, KNSTRN, KPNA1, KPNA2, KPNA3, KPNB1, KRAS, KRI1, KRIT1, KRR1, KRT73, KRT77, KTN1, LACTB, LAMA1, LAMP1, LANCL1, LARP1, LARP4, LARP4B, LAS1L, LASP1, LBR, LDHA, LDHB, LEMD2, LEO1, LETM1, LGALS1, LGALS3, LIG3, LIMA1, LMAN1, LMNA, LMNB1, LMNB2, LMTK2, LONP2, LOXL2, LPCAT1, LPGAT1, LRRC59, LSG1, LSM12, LSM14A, LTV1, LUC7L, LUC7L2, LUC7L3, LYAR, LZTS2, MACROH2A1, MAGED2, MAGT1, MAK16, MAN1B1, MAP1S, MAP7, MAP7D1, MAP7D3, MAPRE1, MARCKS, MARCKSL1, MARF1, MARK1, MAT2A, MATR3, MAU2, MBD3, MBOAT7, MCM2, MCM3, MCM4, MCM5, MCM7, MCM8, MCRS1, MCTP2, MDC1, MDH2, MEAF6, MEAK7, MED24, MED4, MELK, MEPCE, MET, METTL13, MGST1, MGST3, MIB1, MICAL3, MICU1, MICU2, MID1, MKI67, MKRN2, MLLT1, MMP15, MMS19, MOGS, MOV10, MPHOSPH10, MPHOSPH8, MRE11, MRPL15, MRPL19, MRPL28, MRPL34, MRPL38, MRPL44, MRPL47, MRPS11, MRPS22, MRPS27, MRPS30, MRPS31, MRPS34, MRPS35, MRPS5, MRPS7, MRTO4, MTA2, MTA3, MTCH1, MTCH2, MTCL1, MTCL2, MTDH, MTHFD1, MTPAP, MTREX, MYBBP1A, MYCBP2, MYO10, MYO9B, MYPN, MYRFL, N4BP3, NACA, NAF1, NAP1L1, NAP1L4, NAT10, NAV1, NCAPD2, NCAPD3, NCAPG, NCBP1, NCKAP1, NCLN, NCSTN, NDC80, NDUFA13, NDUFA8, NDUFA9, NDUFS1, NDUFS2, NDUFS3, NELFB, NEURL4, NFIA, NFIB, NFIC, NFX1, NFXL1, NGDN, NHP2, NHS, NIBAN1, NIFK, NIP7, NIPBL, NKRF, NLE1, NOB1, NOC2L, NOC3L, NOC4L, NOL10, NOL11, NOL12, NOL6, NOL7, NOL8, NOL9, NOLC1, NONO, NOP14, NOP16, NOP2, NOP53, NOP56, NOP58, NOP9, NOTCH2, NPEPPS, NPM1, NPM3, NSA2, NSD1, NSD2, NSUN2, NSUN5, NT5DC2, NUCLEOLIN, NUDT21, NUFIP2, NUMA1, NUP107, NUP133, NUP153, NUP160, NUP188, NUP205, NUP210, NUP214, NUP50, NUP93, NUP98, NUSAP1, NVL, NXF1, OASL, OBSL1, ODF2, OGT, ORC3, OSBPL3, OSBPL8, OSBPL9, OXA1L, OXCT1, P3H1, P4HA2, P4HB, PABPC1, PABPC4, PACSIN2, PACSIN3, PAF1, PAICS, PAK1IP1, PANX1, PARD3, PARP1, PARP9, PARS2, PATZ1, PAXBP1, PBXIP1, PCBP1, PCBP2, PCID2, PCM1, PCNT, PDCD11, PDCD6, PDIA3, PDIA6, PDLIM5, PDLIM7, PDS5A, PELO, PELP1, PES1, PEX5, PFKP, PFN1, PGAM5, PGK1, PHC3, PHF3, PHF6, PHF8, PHGDH, PHLDB2, PIGS, PIMREG, PIP5K1A, PKM, PKN2, PKN3, PKP3, PKP4, PLEKHA5, PLEKHA7, PLEKHN1, PLK1, PLOD1, PLRG1, PLS3, PLXNB2, PNN, PNO1, PNPLA6, POC1A, POGZ, POLA2, POLD1, POLDIP3, POLR1A, POLR1B, POLR1C, POLR1E, POLR2A, POLR2B, POLR2C, POLRMT, POP1, POR, PPHLN1, PPIA, PPIB, PPIG, PPIL3, PPIL4, PPP1CA, PPP1R10, PPP1R18, PPP2R1A, PPP2R2A, PPP6C, PPP6R2, PPP6R3, PRC1, PRDX1, PRDX2, PRDX4, PRDX6, PRICKLE3, PRKAA1, PRKAR2A, PRKCI, PRKDC, PRKRA, PRMT1, PRMT5, PRP4K, PRPF19, PRPF3, PRPF31, PRPF38A, PRPF38B, PRPF4, PRPF40A, PRPF6, PRPF8, PRRC2A, PRRC2B, PRRC2C, PRSS23, PRSS56, PSMA4, PSMB2, PSMB3, PSMC1, PSMC4, PSMC6, PSMD11, PSMD12, PSMD2, PSMD3, PSMD6, PSMD7, PSMD8, PSME2, PSME3, PTBP1, PTCD3, PTDSS1, PTPMT1, PTRH2, PUF60, PUM3, PURA, PWP1, PWP2, PYCR2, QPCTL, QSOX1, QSOX2, RAB10, RAB11FIP1, RAB11FIP2, RAB11FIP5, RAB21, RAB35, RAB8A, RACGAP1, RACK1, RAD21, RAD50, RALB, RALY, RAN, RANBP2, RANGAP1, RAP1A, RAP1B, RAP2B, RASAL2, RAVER1, RBBP4, RBBP6, RBBP7, RBM10, RBM12B, RBM14, RBM15, RBM15B, RBM22, RBM25, RBM26, RBM27, RBM28, RBM34, RBM39, RBM4, RBM41, RBM5, RBM6, RBMX2, RBMXL1, RC3H2, RCC2, RCL1, RCN1, RCN2, RCN3, RDX, RECQL, REPIN1, RETSAT, REXO4, RFC1, RFC2, RFC3, RFC4, RFC5, RGS19, RHOA, RHOF, RHOG, RHOQ, RICTOR, RIF1, RING1, RIOK1, RIOK2, RIOX1, RMI1, RMP64, RNF149, RNF168, RNF169, RNF2, RNF213, RNF4, RNPS1, RPF1, RPF2, RPGRIP1L, RPL10, RPL10A, RPL11, RPL12, RPL13, RPL14, RPL15, RPL18, RPL18A, RPL19, RPL21, RPL22, RPL22L1, RPL23, RPL23A, RPL24, RPL27, RPL27A, RPL28, RPL29, RPL3, RPL30, RPL31, RPL32, RPL34, RPL35, RPL35A, RPL36, RPL37A, RPL38, RPL4, RPL5, RPL6, RPL7, RPL7A, RPL7L1, RPL8, RPL9, RPLP1, RPLP2, RPN1, RPN2, RPP25L, RPP30, RPS10, RPS11, RPS12, RPS13, RPS14, RPS15, RPS15A, RPS16, RPS17, RPS18, RPS19BP1, RPS2, RPS20, RPS23, RPS24, RPS25, RPS27, RPS27A, RPS27L, RPS29, RPS3, RPS3A, RPS4X, RPS5, RPS6, RPS7, RPS8, RPSA, RRAS, RRBP1, RRM1, RRP1, RRP12, RRP15, RRP1B, RRP8, RRP9, RRS1, RSL1D1, RSL24D1, RTCB, RTN4, RTRAF, RUVBL1, RUVBL2, S100A8, SACK1D, SAFB, SAFB2, SAP30, SAP30BP, SART1, SART3, SBNO2, SCAF11, SCO1, SDCBP, SEC13, SEC16A, SEC61A1, SEC63, SECISBP2L, SEMA3B, SENP1, SEPTIN9, SERBP1, SERPINB6, SETX, SF1, SF3B1, SF3B2, SF3B3, SF3B4, SF3B6, SFPQ, SFSWAP, SFXN1, SGO2, SH3BP4, SH3GL1, SH3PXD2A, SHCBP1, SHROOM3, SIN3A, SIPA1L3, SKIC2, SKIC8, SLC16A1, SLC1A3, SLC25A1, SLC25A11, SLC25A12, SLC25A13, SLC25A22, SLC25A5, SLC35E1, SLC39A7, SLC3A2, SLC43A3, SLC4A1AP, SLC4A7, SLFN5, SLTM, SLU7, SMARCA4, SMARCA5, SMARCC2, SMC2, SMC3, SMC4, SMOC1, SMTN, SMU1, SNAP23, SND1, SNIP1, SNRNP200, SNRNP40, SNRPA, SNRPA1, SNRPD2, SNRPD3, SNTB2, SNU13, SNW1, SNX33, SNX9, SOAT1, SON, SOX13, SP1, SPAG5, SPATS2L, SPEN, SPOP, SPOUT1, SPTLC1, SPTY2D1, SQOR, SQSTM1, SREK1, SRGAP1, SRP14, SRP68, SRP72, SRPK1, SRPK2, SRPRA, SRPRB, SRRM1, SRRM2, SRRT, SRSF1, SRSF11, SRSF2, SRSF3, SRSF4, SRSF5, SRSF7, SRSF9, SSB, SSR1, SSR3, SSR4, SSRP1, SSX2IP, STAT3, STAU2, STEAP4, STK3, STON2, STRAP, STT3A, STUB1, STX11, STXBP1, SUB1, SUGP2, SUMO1, SUN1, SUPT16H, SURF4, SURF6, SUSD2, SUZ12, SYAP1, SYDE1, SYMPK, SYNCRIP, SYNE1, SYNE3, SYNRG, SYT7, TAF15, TARS1, TARS2, TASOR, TBC1D10B, TBC1D15, TBL2, TBL3, TCF25, TCOF1, TCP1, TDRD3, TECR, TENT4B, TES, TEX10, TFB2M, TFCP2, TFIP11, THBS1, THOC1, THOC2, THOC3, THOC5, THOC6, THRAP3, TIMM50, TJP2, TJP3, TK1, TKT, TMED10, TMEM131, TMEM201, TMEM41B, TMEM43, TMPO, TNFAIP2, TNS2, TNS4, TOE1, TOMM20, TOMM22, TOMM70, TOP1, TOP2B, TOP3A, TOP3B, TOPBP1, TOR1AIP1, TOX4, TPI1, TPP2, TPX2, TRA2A, TRA2B, TRABD2A, TRAF4, TRAF7, TRAFD1, TRAM1, TRIM14, TRIM21, TRIM25, TRIM26, TRIM28, TRIM3, TRIM33, TRIM41, TRIM47, TRIM56, TRIO, TRIP12, TRIP13, TRIP4, TRIP6, TRMT10C, TRMT1L, TROAP, TRRAP, TSLIG3A, TSPO, TSR1, TSR3, TTC13, TTC17, TTF1, TTN, TUBA1B, TUBA4A, TUBB, TUBB4B, TUBB6, TUBB8, TUBGCP3, TULP3, TUT7, TWNK, TXNRD1, TYK2, TYW3, U2AF1, U2AF2, U2SURP, UBAP2L, UBTD2, UBTF, UGP2, UHRF1, UIMC1, ULBP3, UPF1, UPF2, UQCRC1, UQCRC2, URB1, URB2, USP10, USP31, USP36, USP39, USP5, UTP11, UTP14A, UTP15, UTP18, UTP20, UTP3, UTP4, UTP6, UTRN, VASP, VCL, VCP, VDAC1, VDAC2, VDAC3, VIRMA, VPS26A, VPS35, VPS39, VPS72, VRK2, VTN, VWA8, WARS1, WBP11, WDR11, WDR12, WDR18, WDR26, WDR3, WDR33, WDR36, WDR43, WDR46, WDR48, WDR5, WDR6, WDR62, WDR74, WDR75, WDR77, WDR90, WIZ, WRAP73, WRN, WTAP, XAB2, XPNPEP3, XPO5, XPR1, XRCC5, XRCC6, XRN2, YBX1, YBX3, YLPM1, YME1L1, YTHDC1, YTHDC2, YTHDF2, YWHAB, YWHAQ, YWHAZ, YY1, ZBTB7A, ZC3H11A, ZC3H14, ZC3H18, ZC3H7A, ZC3H7B, ZC3HAV1, ZFHX3, ZKSCAN8, ZMYM1, ZMYM3, ZNF106, ZNF148, ZNF207, ZNF24, ZNF281, ZNF318, ZNF326, ZNF384, ZNF451, ZNF512, ZNF598, ZNF622, ZNF629, ZNF638, ZNF644, ZNF687, ZNF800, ZSWIM8
Column: 41467_2025_57671_MOESM5_ESM.xlsx-AURKA_partners-Unnamed_19

Paper: PMC11890761 (part 3 of 4)
